Paper: PMC8397407
Source: Rummagene, which extracts columns of genes from supplementary tables. Genes are given as human symbols even where the study used another organism, and not in the table's order.

Column: ppat.1009825.s014.docx-0-Cytokine
Caption: **S2 Table**  List of cytokines measured in plasma at pre-ART time point.Data show statistical differences between IR and ISR. SD, standard deviation.(DOCX)  Click here for additional data file
Genes (12): IFNL1 IL10 IL15 IL18 IL22 IL4 IL6 IL7 IL9 TNF TNFSF10 VEGFA
